Paper: PMC11116453
Source: Rummagene, which extracts columns of genes from supplementary tables. Genes are given as human symbols even where the study used another organism, and not in the table's order.

Column: 41467_2024_48700_MOESM5_ESM.xlsx-Supplementary_Data_9-Ligand
Genes (121): ESAM GPR37L1 TIGIT HLA-F CSF1 THY1 NAMPT CXCL13 IL1B PODXL SEMA4A FAM3C CCL4L2 LAMP1 TNFRSF13C VCAM1 CSF1R SEMA7A F11R SELE LILRA4 ALOX5 ADRB2 FLT1 EREG CD2 CXCL11 PDCD1 COL7A1 LIFR MIF ANXA1 CCL5 COL10A1 CD47 COL3A1 COL6A2 CD226 CD74 COL5A2 FN1 AXL CD52 ACKR1 IFNG HLA-DPB1 CCL3 COL6A1 ERBB4 COL12A1 CD28 CDH1 TNFRSF13B COL8A1 C5AR1 TGFB1 COL18A1 NRP2 CXCR3 HLA-C CXCL8 APP CD40 C3 TFRC COL1A1 CCL2 SELP CXCL1 CD46 EGFR LAIR1 PLXNB1 PLAUR COL1A2 COL5A1 SPP1 PECAM1 COL4A2 SPN PGRMC2 HLA-E COL4A1 CD99 ICAM1 COL21A1 TNFSF12 LTBR LGALS9 NTRK1 FBN1 NRP1 THBS1 TNFRSF1A TNFRSF1B CXCR6 GRN SELL TNFSF10 COL6A3 CEACAM6 PTPRC LAMC1 COL28A1 COPA CLEC2B CCR1 VEGFA SCGB3A1 SAA1 CD55 CD6 MDK CTLA4 KLRB1 CD40LG SIRPA EFNA1 PLXNB2 CD44 COL15A1

Column: 41467_2024_48700_MOESM5_ESM.xlsx-Supplementary_Data_9-Receptor
Genes (105): ERBB4 SELE CD38 MRC2 ALCAM TNFRSF12A CCR1 ADGRE5 SORT1 ACKR1 AREG HAVCR2 APP IL1B BST2 EPHA2 ESAM CLEC2D VSIR CD80 NAMPT KLRC2 SELPLG SELL CEACAM6 CXCL16 RPS19 LIF TNFSF13B SEMA3C CCL4L2 PLXND1 KLRF1 LTB SORL1 ACKR4 PILRA MIF CD40LG EPHB2 FPR3 CD44 CSF1 PTPRK TNFRSF14 NOTCH3 FPR1 VEGFB GPI CD86 SEMA4D ITGAL CD47 LILRB4 SIGLEC10 GLG1 JAG1 LRP1 COLEC12 CD58 IL1RN TGFBR3 LILRB2 EGFR C3AR1 LCK COPA FPR2 DAG1 FAM3C CD34 CD24 ADRB2 VEGFA GRN KLRC1 SIRPG PTGER4 FLT1 CD22 MARCO HBEGF CXCR3 PSAP CCL17 KDR MRC1 IDE IL7 SIRPA P2RY6 SIGLEC1 MET CCL18 HLA-E GAS6 LILRB1 SEMA3F SPN CCL20 CCL14 NECTIN2 RIPK1 KLRG1 ALOX5AP

Column: 41467_2024_48700_MOESM5_ESM.xlsx-Supplementary_Data_10-Ligand
Genes (107): CMKLR1 CD96 C3 LGALS9 CLEC2B COL1A1 COL8A1 WNT5A SCGB3A1 TNF LIFR LAMC1 MDK FCGR2A PTPRC PLXNB2 TIGIT CD2 COL12A1 COL5A2 CCL21 ICAM1 TNFRSF1B PTN COL6A3 CD47 TIMP1 DSG2 COL4A2 EREG COL11A1 TFRC SAA1 CCL3L1 CD99 CD6 ANXA1 TNFRSF1A VEGFA LAMP1 XCL1 GRN KLRB1 CCL3 ADRB2 CCR1 LTBR CD74 CD52 TGFB1 NRP1 COL15A1 JAG1 CD44 LAIR1 SIRPA COL6A1 COL18A1 ANGPT2 FBN1 CTLA4 MIF HLA-F TNFRSF13C LRP6 NRP2 THBS1 FAM3C CD55 HLA-DRB1 HLA-E CCL5 CXCL12 COL10A1 HLA-C COL1A2 COL5A1 COL4A1 EGFR CSF1R PECAM1 CD40LG COL14A1 FN1 IL1B C5AR1 COL6A2 CD40 COL3A1 SPP1 TNC CD46 COL16A1 APP IFNG SELL ALOX5 PLAUR IGF1 LILRA4 CXCR3 HLA-DPB1 NTRK1 TNFSF12 COL5A3 PODXL THY1

Column: 41467_2024_48700_MOESM5_ESM.xlsx-Supplementary_Data_10-Receptor
Genes (97): CD44 LCK DSC3 CD40LG RARRES2 HLA-E SEMA3C KLRC2 IDE CCR7 ICOS MARCO ERBB4 LRP1 CD34 FAM3C MRC2 ADRB2 IL1RN SORL1 CD38 NECTIN1 COPA PILRA CSF1 KDR JAG1 CCR1 TNFRSF12A SIRPG NECTIN2 CD47 SELL FGFR2 LILRB2 FLT4 VEGFA ALOX5AP AREG SORT1 VEGFB CD22 TNFRSF14 GRN KLRF1 NAMPT LILRB1 CKLF MIF LIF SELPLG KLRC1 OGN NOTCH1 IGF1R CXCR4 FPR3 TNFSF13B FAS ANTXR1 APP ALCAM GPI FPR2 C3AR1 HAVCR2 IL1B BST2 HBEGF DAG1 TGFBR3 FPR1 PTPRZ1 TNFRSF1B LILRB4 CXCR3 ADGRV1 RPS19 CD58 VSIR SIGLEC10 NOTCH4 NECTIN3 EGFR LTB ADGRE5 CD86 PTGER4 TNFRSF1A IL7 MRC1 CCL18 CXCL9 CLEC2D PGF TEK PTN

Column: 41467_2024_48700_MOESM5_ESM.xlsx-Supplementary_Data_11-Ligand
Genes (93): EGFR CCR6 LTBR C5AR1 CD52 EREG TFRC TNFRSF1A CCL4L2 HLA-F ICAM1 THY1 LILRA4 COL1A2 CD2 PODXL FBN1 TNFRSF13C PGRMC2 COL6A2 FCGR2A PECAM1 CXCL12 CD44 COL5A2 COL12A1 COL3A1 CXCL10 FGFR2 SCGB3A1 IL1B KLRB1 COL8A1 ICAM3 TNFRSF10B TIMP1 HLA-DRB1 TNC GRN CXCR3 CRTAM SIRPA APP SAA1 COL5A1 NRP1 CSF1 MIF LAIR1 HLA-E COL6A3 IGF1 CD55 CSF1R ALOX5 TNFRSF1B CCL4 CD74 CEACAM6 TNF LAMP1 COL14A1 TNFSF12 SELL CD99 PROS1 PLAUR MDK AXL FAM3C NRP2 PTPRC NTRK1 COL1A1 TNFRSF10A THBS1 F11R FN1 BMP8B CD40LG TGFB1 HLA-G HLA-C CLEC2B IFNG ADRB2 LIFR CD6 LGALS9 C3 COL6A1 ANXA1 HLA-DPB1

Column: 41467_2024_48700_MOESM5_ESM.xlsx-Supplementary_Data_11-Receptor
Genes (78): AREG SEMA3C LIF LILRB4 CXCR4 PILRA FPR1 SIGLEC10 VEGFB LCK EGFR KLRC1 ADRB2 ALOX5AP SELPLG IGF1R AXL TNFRSF12A CEACAM6 LRP1 FPR3 CXCL9 SORT1 MIF CD58 KLRF1 TNFRSF1B ADGRE5 KLRC2 GRN TNFSF13B CCL4L2 C3AR1 NAMPT CD47 OSM CD44 PLAUR CD83 VSIR CCL20 LTB CXCR3 IL1B CSF1 CD38 SORL1 ITGAL ERBB4 OGN SELL LILRB2 SPN BST2 TNFRSF14 CD22 ALCAM LILRB1 HAVCR2 MET CADM1 VEGFA MRC2 FAM3C GAS6 RPS19 MARCO HLA-E SLC7A1 TNFSF10 CLEC2D COPA FGFR2 APP HBEGF MRC1 FPR2 SIRPA

Column: 41467_2024_48700_MOESM5_ESM.xlsx-Supplementary_Data_12-Ligand
Genes (78): NRP2 FLT1 NAMPT CD226 CXCL3 AXL CD99 ADRB2 MDK ICAM3 CCL3 CD46 CD40LG CXCR6 FN1 PLD2 HLA-DPA1 CXCL2 ICAM1 HLA-C CCL4L2 FAM3C TNFRSF10B HLA-F CSF1 PGRMC2 VEGFA KLRB1 TNFSF9 LGALS9 FPR3 TNFRSF1B CD52 SEMA4A TNFRSF1A PTPRC ANXA1 GRN HLA-DPB1 PLAUR LILRA4 APP CD48 ICAM2 TNFSF10 MIF CD47 PVR HLA-B ALOX5 CDH1 CD40 CSF1R PECAM1 CD44 CD55 TGFB1 CCL4 CD6 IL1B SIRPA SELL CLEC2B LAMP1 PROS1 CCL5 NCR3 C5AR1 CD74 CXCL8 HLA-E CD2 TNF NRP1 F11R LTBR IFNG TFRC

Column: 41467_2024_48700_MOESM5_ESM.xlsx-Supplementary_Data_12-Receptor
Genes (82): IL15RA VEGFB LRP1 CCR1 HBEGF SORL1 CD58 CD44 FAS SIGLEC10 BAG6 FAM3C CXCL16 SLC1A5 CD96 RPS19 CCL4L2 SORT1 NECTIN2 CLEC2D CD244 RIPK1 LTB TNFRSF1B PLXND1 FPR3 SLC7A1 CD47 APP FLT1 HLA-E MIF NOTCH1 VEGFA ALOX5AP LILRB1 SELPLG ADGRE5 ALCAM CD22 P2RY6 SIRPA COPA TNFRSF10D KLRK1 FPR1 ITGAL VSIR HEBP1 AXL KLRG1 GRN CCR5 BST2 AREG CD38 TNFRSF14 KLRF1 TNFSF13B TNFRSF1A CXCR2 KLRC1 KIR3DL2 MET FPR2 DAG1 FASLG SPN CD40LG ARF1 JAG1 HAVCR2 TGFBR3 MRC1 TNFSF10 GAS6 LILRB2 CSF1 PILRA ADRB2 ADGRG5 TNFSF9
